Paper: PMC11336823
Source: Rummagene, which extracts columns of genes from supplementary tables. Genes are given as human symbols even where the study used another organism, and not in the table's order.

Column: main.nxml-Table_1-Gene_symbol
Genes (14): ICAM1 IL1B PTGS2 HMOX1 SOD2 NFE2L2 RELA GAPDH CAT CXCL8 NOS3 CCL2 SOD1 TBP
